Paper: PMC3828844
Source: Rummagene, which extracts columns of genes from supplementary tables. Genes are given as human symbols even where the study used another organism, and not in the table's order.

Column: jcmm0014-1264.nxml--Gene
Caption: highly enriched in genes linked to actin dynamics, signalling and tissue- or cell-specific markers (**Table 1**)  Actin cytoskeleton genes differentially expressed in TNF-sensitive MCF-7 and TNF-resistant 1001 cells classified by gene function categoriesLCP-1PLS3ACTN1DBN1ACTN4CORO1CANLNCNN3GAS6TAGLN2CCINTJP1DSC1JUPDSG1KRT8KRT18CTNND2DSPFXYD5MMP1MT-MMP1CDH1TLN1VCLTLN2CTNNAL1ARHGDIBTRIP10ARHGAP6RHOFFPR1ANXA2ANXA3ANXA1NF2MSNTRIP6EPB41L2DSTNSAFBPTK9LERBB1EEF1A2EEF2VIMFN1MYO1AMRLC2SMTNCTTNTCF7L2LEF1ARPC1BPFN2CAPGLIMA1
Genes (55): ANXA2, CCIN, TLN1, TRIP6, EEF2, TWF2, VIM, ANLN, CAPG, CDH1, DSTN, TRIP10, LCP1, CTNNAL1, PFN2, SMTN, DBN1, RHOF, DSP, MSN, VCL, KRT8, FXYD5, TJP1, SAFB, CTTN, CORO1C, ANXA1, FN1, EEF1A2, JUP, ARHGAP6, PLS3, DSC1, MMP1, KRT18, ANXA3, ARHGDIB, MYO1A, EPB41L2, LIMA1, DSG1, CNN3, TCF7L2, ACTN1, LEF1, FPR1, ACTN4, EGFR, CTNND2, GAS6, TAGLN2, ARPC1B, TLN2, NF2
